Gene lists read by software from the paper's tables and supplementary files (Rummagene). Names were converted to human gene symbols, whatever the organism studied; row order is not kept.

Genes (263): VN1R5, TBX1, CAPS2, BCAT1, SERPINI1, ZIK1, SYNM, ITGA9, SV2A, ENDOD1, C2CD2, LRBA, PLPPR3, FAM124B, OVCA2, YKT6, CD109, ZNF704, ARMCX5, RAB39B, AZU1, CA13, RNASEK, ZNF462, UBE4B, PRDM15, PRKD3, IRX5, CDSN, ZNF793, MED12L, MAP9, RAG1, MYT1, EHD3, NYNRIN, CD84, ADCY3, KRT72, APOC2, APOBEC3F, MYEF2, RNASE2, HMG20A, TAF4B, GSTO2, UTP25, PRR5L, MTMR1, SHANK3, LRRC1, TNXB, ARHGEF9, RHOH, BTG1, RNASE3, CNGA1, ST6GAL1, ZNF827, TMX4, ABCB1, KIF2A, AKAP6, MMP16, AMOT, SLC9A7, TESPA1, TP53INP2, AGPAT5, STAP2, CYYR1, APOBEC3G, CDCP1, HOMER3, MREG, LRMDA, BTRC, MAST4, GLYATL1, SLC24A5, ARHGAP8, EVL, ATXN7L1, SYNJ2BP, SIDT1, ZNF385D, BUD31, CAPN14, GFI1B, NHLRC2, DYRK3, MAPRE2, TSPAN13, OS9, JAM2, DAPK1, KDM4D, ZNF677, ABCG1, ZNF776, HERC2, CTHRC1, CFD, VEZT, CRISPLD1, ICAM5, TPD52, PSD2, ZNF772, TIGD7, GPLD1, MAG, CD274, TTC23L, NEU3, TP53INP1, CYFIP2, CARMIL1, DENND1A, SCML4, CRHBP, DAAM1, NPR3, ATP8A1, ITGA6, PROM1, DTNB, BEND4, TAB2, PRKCQ, HPGD, VIP, KMT2A, RBKS, CST3, ZNF154, RAVER2, AHNAK2, HSF5, CEACAM1, CNST, F2RL1, MAP6D1, GRAMD1C, SYNGAP1, B4GALT6, GBP4, NEDD4, CNKSR3, PPP1R27, PRKG2, GNG7, ACSL5, STAR, RAB5IF, MBD5, SRSF8, CPS1, CNRIP1, ZMIZ1, GPR87, CARD11, CEACAM21, PARL, ASPRV1, MLLT3, DIPK1B, CD34, KICS2, HAL, ADCY6, RAB9B, GDE1, NLRC3, CD2AP, TDRKH, STAC3, SPCS1, DENND4C, APP, EGF, SYNE1, SF3B3, NFATC2, PLAUR, P2RY1, CATSPER1, ZNF256, GYPC, ATG7, ECI2, OPRK1, GUCY1B1, HYKK, PRKCH, PLSCR4, ELOVL6, AMOTL1, ARHGAP5, GPRASP2, SCYL3, BIN1, KLHL6, RNF135, RAC1, SLC38A1, TRAF5, SYNJ2, ABLIM1, POGLUT2, KLF12, ZNHIT1, WRNIP1, PCP4L1, TSPAN5, MICU3, DNM3, TPD52L1, MN1, KLHL31, MMRN1, SPRY1, ZNF418, ENG, MAP3K4, ASL, OR51B4, GPRASP3, GAS2, CXXC5, ZBTB8A, CT45A1, HTT, LANCL1, PFKM, MRPL33, RPA4, FAM169A, SPAG16, SEPTIN11, ATP6V0B, PIR, KRT73, PRKAB2, BIVM, FUCA2, SLC16A10, SLC22A23, DCLRE1A, VWA5A, IKZF2, DENND10, SLC37A1, PLCXD1, RRP1B, TSC22D1, ZNF606, MTURN, CCDC102B, ROBO4, GSTA4, CPT1A, BAALC
Column: 9130958.f7.docx-0-Correlated_Gene
Caption: Supplementary Table 1: coexpressed genes of FZD6 based on the cBioPortal dataset  Click here for additional data file

Genes (20): TRAF5, KLHL6, ZNHIT1, ATP8A1, SPAG16, PPP1R27, MLLT3, ARMCX5, RPA4, PRKCH, CFD, BTG1, HOMER3, AKAP6, CST3, RNASE2, PARL, RAB39B, MREG, RAC1
Column: CMMM2022-9130958.nxml--Correlated_gene
Caption: and the top 10 positively coexpressed genes and negatively coexpressed genes are shown in **Table 3**  Top 10 positively and negatively coexpressed genes of FZD6MLLT3SPAG16AKAP6PRKCHMREGATP8A1ARMCX5KLHL6RAB39BTRAF5PARLBTG1CFDRPA4HOMER3RAC1PPP1R27RNASE2ZNHIT1CST3

Paper: PMC9704059
